Source: Rummagene, which extracts columns of genes from supplementary tables. Genes are given as human symbols even where the study used another organism, and not in the table's order.

Genes (6): CXCL13 CCL20 CXCL16 CLEC2D CCL17 CCL25
Column: KHVI_20_2436241.nxml-Table_1-Ligand

Paper: PMC11657113
